Paper: PMC8514550
Source: Rummagene, which extracts columns of genes from supplementary tables. Genes are given as human symbols even where the study used another organism, and not in the table's order.

Column: 41598_2021_99838_MOESM2_ESM.xlsx-Table_S3-Supplementary_Table_S3_References_associating_DEGS_of_the_Interferon_and_toll-like_receptor_signaling_cascades_from_the_scRNAseq_data_REF
Caption: 1a under resting and C. albicans conditions (Fig. 1b–c), and 6722 DEGs (Suppl. Table **S1**)  Supplementary Information 2
Genes (33): ADAR BST2 CD44 EGR1 EIF4A1 FLNA GBP5 IFI35 IFIT1 IFIT3 IFITM2 IFNG IRF3 IRF4 IRF7 IRF8 IRF9 ISG15 JAK1 JAK2 MX1 OAS1 OAS2 OAS3 PTPN1 RPS27A SAMHD1 SOCS3 STAT1 UBA52 UBB UBC UBE2N

Column: 41598_2021_99838_MOESM2_ESM.xlsx-Table_S3-Unnamed_3
Caption: 1a under resting and C. albicans conditions (Fig. 1b–c), and 6722 DEGs (Suppl. Table **S1**)  Supplementary Information 2
Genes (36): BTK CASP8 CD14 CTSS FOS HMGB1 IRAK1 IRAK2 IRF3 IRF7 JUN MAP3K1 MAP3K8 MAPK1 MAPK8 MAPKAPK2 MAPKAPK3 MYD88 NFKB1 NFKB2 NFKBIA PELI1 RELA RPS27A S100A8 TBK1 TLR1 TLR2 TLR4 TLR8 TRAF3 UBA52 UBB UBC UBE2D3 UBE2N

Column: 41598_2021_99838_MOESM2_ESM.xlsx-Table_S9-Supplementary_Table_S9_DEGs_up-_and_down-regulated_from_each_study
Caption: 1a under resting and C. albicans conditions (Fig. 1b–c), and 6722 DEGs (Suppl. Table **S1**)  Supplementary Information 2
Genes (13): ADAP2 ASGR1 C1orf162 CD14 CSF1R CTSH FSCN1 HCK MCEMP1 PPM1F RPS6KA1 TLR1 VCAN

Column: 41598_2021_99838_MOESM2_ESM.xlsx-Table_S9-Unnamed_1
Caption: 1a under resting and C. albicans conditions (Fig. 1b–c), and 6722 DEGs (Suppl. Table **S1**)  Supplementary Information 2
Genes (209): ABCA1 ACOD1 ADCY3 ADRA1A AFF4 AK4 AMDHD2 ARFGAP3 ARL8B ASAH1 ATF3 ATP13A3 ATP1B1 ATP2B1 B3GNT5 BAG3 BATF BCAT1 BCL6 BHLHE40 CARD16 CCL22 CCL3 CCL3L1 CCRL2 CD300A CD40 CD68 CD69 CDC42EP3 CHMP1B CHST7 CKS2 CLDN14 CLEC7A CMPK2 CSF1 CXCL1 CXCL2 CXCL5 CXCL8 CYB5D1 CYP4B1 DCSTAMP DDX60L DNAJB9 DRAM1 DUSP1 DUSP3 DUSP5 EAF1 EDN1 EGR2 EIF2AK2 EMP1 EPSTI1 ERN1 ERV3-1 ETS2 EXT1 FABP5 FNDC3A FNIP1 FNIP2 FXYD6 GADD45B GCLM GEM GFOD1 GJB2 GK GLA GNA13 GPCPD1 HCAR1 HCAR2 HCAR3 HELZ2 HERC6 HES4 HEY1 HIVEP1 HPCAL1 HPSE HSPA1B ICAM1 ID2 IER3 IFI16 IFI30 IFI44L IFIT1 IFIT2 IFIT3 IFNG IGF2R IL1R1 IL33R IL36RN IL6 IRF8 IRS2 ISG15 KANK1 KCNJ15 LAMP3 LGALS3 LIF LIPN LPL LYSET MAFF MAFG MAMLD1 MAPK6 MELTF MMP10 MMP19 MX1 MYOF NCR3LG1 NEU4 NFKBIZ NIPAL4 NLRP3 NPC1 NR4A2 NR4A3 NRP1 NSMAF OAS1 OAS3 OASL OLIG1 OLIG2 OSM P2RX7 PAPSS2 PFKFB3 PHACTR1 PIM1 PLAU PLAUR PLEKHB2 PNPLA8 PPP1R15A PROK2 PTGER4 PURB RAB1A RAB20 RABGEF1 RALGDS RAPGEF2 RIN2 RIPK2 RNF103 RNF213 RRAGC RRAGD RSAD2 RTP4 RYBP SAMD9 SAMD9L SERPINA1 SGK1 SGPP2 SLAMF7 SLC16A10 SLC25A24 SLC2A14 SLC2A3 SLC7A11 SOCS1 SOD2 SPHK1 SPINK1 SPP1 SPRY2 SRXN1 SUCNR1 TAGAP TBC1D2 TBC1D7 TFRC TGM3 THBS1 TM4SF19 TNFSF14 TRIM25 TRIM5 TRPM2 TXN TXNRD1 UGCG USP18 VEGFA WDFY1 WTAP ZBTB43 ZC3H12A ZC3H12C ZC3HAV1 ZFP36 ZFYVE16 ZMIZ1 ZNF165 ZNFX1

Column: 41598_2021_99838_MOESM2_ESM.xlsx-Table_S9-Unnamed_3
Caption: 1a under resting and C. albicans conditions (Fig. 1b–c), and 6722 DEGs (Suppl. Table **S1**)  Supplementary Information 2
Genes (22): ADAP2 ADRA1A ASGR1 C1orf162 CD14 CD300A CSF1R CTSH CYP4B1 FABP5 FSCN1 HCK HPCAL1 HPSE KCNJ15 MCEMP1 PPM1F RPS6KA1 SERPINA1 TGM3 TLR1 VCAN

Column: 41598_2021_99838_MOESM2_ESM.xlsx-Table_S9-Unnamed_4
Caption: 1a under resting and C. albicans conditions (Fig. 1b–c), and 6722 DEGs (Suppl. Table **S1**)  Supplementary Information 2
Genes (200): ABCA1 ACOD1 ADCY3 AFF4 AK4 AMDHD2 ARFGAP3 ARL8B ASAH1 ATF3 ATP13A3 ATP1B1 ATP2B1 B3GNT5 BAG3 BATF BCAT1 BCL6 BHLHE40 CARD16 CCL22 CCL3 CCL3L1 CCRL2 CD40 CD68 CD69 CDC42EP3 CHMP1B CHST7 CKS2 CLDN14 CLEC7A CMPK2 CSF1 CXCL1 CXCL2 CXCL5 CXCL8 CYB5D1 DCSTAMP DDX60L DNAJB9 DRAM1 DUSP1 DUSP3 DUSP5 EAF1 EDN1 EGR2 EIF2AK2 EMP1 EPSTI1 ERN1 ERV3-1 ETS2 EXT1 FNDC3A FNIP1 FNIP2 FXYD6 GADD45B GCLM GEM GFOD1 GJB2 GK GLA GNA13 GPCPD1 HCAR1 HCAR2 HCAR3 HELZ2 HERC6 HES4 HEY1 HIVEP1 HSPA1B ICAM1 ID2 IER3 IFI16 IFI30 IFI44L IFIT1 IFIT2 IFIT3 IFNG IGF2R IL1R1 IL33R IL36RN IL6 IRF8 IRS2 ISG15 KANK1 LAMP3 LGALS3 LIF LIPN LPL LYSET MAFF MAFG MAMLD1 MAPK6 MELTF MMP10 MMP19 MX1 MYOF NCR3LG1 NEU4 NFKBIZ NIPAL4 NLRP3 NPC1 NR4A2 NR4A3 NRP1 NSMAF OAS1 OAS3 OASL OLIG1 OLIG2 OSM P2RX7 PAPSS2 PFKFB3 PHACTR1 PIM1 PLAU PLAUR PLEKHB2 PNPLA8 PPP1R15A PROK2 PTGER4 PURB RAB1A RAB20 RABGEF1 RALGDS RAPGEF2 RIN2 RIPK2 RNF103 RNF213 RRAGC RRAGD RSAD2 RTP4 RYBP SAMD9 SAMD9L SGK1 SGPP2 SLAMF7 SLC16A10 SLC25A24 SLC2A14 SLC2A3 SLC7A11 SOCS1 SOD2 SPHK1 SPINK1 SPP1 SPRY2 SRXN1 SUCNR1 TAGAP TBC1D2 TBC1D7 TFRC THBS1 TM4SF19 TNFSF14 TRIM25 TRIM5 TRPM2 TXN TXNRD1 UGCG USP18 VEGFA WDFY1 WTAP ZBTB43 ZC3H12A ZC3H12C ZC3HAV1 ZFP36 ZFYVE16 ZMIZ1 ZNF165 ZNFX1

Column: 41598_2021_99838_MOESM2_ESM.xlsx-Table_S9-Unnamed_6
Caption: 1a under resting and C. albicans conditions (Fig. 1b–c), and 6722 DEGs (Suppl. Table **S1**)  Supplementary Information 2
Genes (24): ASGR1 AVPI1 C1orf162 C5AR1 CD86 CEBPD CSF1R DHRS9 EVI2B FOS FPR3 FUCA1 GAPT LTA4H PECAM1 PLXNB2 RGS19 SLC37A2 TGFBI TMEM170B TYROBP VCAN WAS ZNF467

Column: 41598_2021_99838_MOESM2_ESM.xlsx-Table_S9-Unnamed_7
Caption: 1a under resting and C. albicans conditions (Fig. 1b–c), and 6722 DEGs (Suppl. Table **S1**)  Supplementary Information 2
Genes (99): ADAM19 ADTRP ARID5A ARL5B BATF BCL2A1 BHLHE40 C11orf96 CCL20 CD38 CD69 CD83 CMTR1 CSF2 CXCL1 CXCL5 CXCL8 DDX60 DDX60L DUSP5 EDN1 EIF2AK2 EPSTI1 ETS2 F3 FAS FEZ1 FNIP2 GADD45B GBP4 GBP5 HAPLN3 HELZ2 HERC5 HERC6 ID2 IFI44L IFIT1 IFIT3 IFIT5 IFNG IL12B IL1B IL2RA IL36G IL6 IRAK2 IRF1 ISG15 ISG20 ITK LAMP3 MAFF MAP3K8 MARCKS MCOLN2 MSC MX1 NFKB1 NFKBIA OAS2 OAS3 PARP10 PARP12 PARP14 PARP9 PHF11 PIM1 PLAUR PMAIP1 PPP1R15A PTGS2 RBCK1 RGL1 RGS1 RIN2 RNF213 RSAD2 RTP4 SAMD9L SGPP2 SOCS1 SOCS2 SP110 SP140 SPATS2L SPP1 TAF4B TLR7 TNFAIP6 TNFRSF4 TNIP3 TNK2 TRAF1 TRIM22 USP18 XAF1 YEATS2 ZC3H12A

Column: 41598_2021_99838_MOESM2_ESM.xlsx-Table_S9-Unnamed_9
Caption: 1a under resting and C. albicans conditions (Fig. 1b–c), and 6722 DEGs (Suppl. Table **S1**)  Supplementary Information 2
Genes (29): ASGR1 AVPI1 C1orf162 C5AR1 CD86 CEBPD CSF1R DHRS9 EVI2B FNIP2 FOS FPR3 FUCA1 GAPT LTA4H MARCKS PECAM1 PLXNB2 RGL1 RGS19 RIN2 SLC37A2 TGFBI TLR7 TMEM170B TYROBP VCAN WAS ZNF467

Column: 41598_2021_99838_MOESM2_ESM.xlsx-Table_S9-Unnamed_10
Caption: 1a under resting and C. albicans conditions (Fig. 1b–c), and 6722 DEGs (Suppl. Table **S1**)  Supplementary Information 2
Genes (94): ADAM19 ADTRP ARID5A ARL5B BATF BCL2A1 BHLHE40 C11orf96 CCL20 CD38 CD69 CD83 CMTR1 CSF2 CXCL1 CXCL5 CXCL8 DDX60 DDX60L DUSP5 EDN1 EIF2AK2 EPSTI1 ETS2 F3 FAS FEZ1 GADD45B GBP4 GBP5 HAPLN3 HELZ2 HERC5 HERC6 ID2 IFI44L IFIT1 IFIT3 IFIT5 IFNG IL12B IL1B IL2RA IL36G IL6 IRAK2 IRF1 ISG15 ISG20 ITK LAMP3 MAFF MAP3K8 MCOLN2 MSC MX1 NFKB1 NFKBIA OAS2 OAS3 PARP10 PARP12 PARP14 PARP9 PHF11 PIM1 PLAUR PMAIP1 PPP1R15A PTGS2 RBCK1 RGS1 RNF213 RSAD2 RTP4 SAMD9L SGPP2 SOCS1 SOCS2 SP110 SP140 SPATS2L SPP1 TAF4B TNFAIP6 TNFRSF4 TNIP3 TNK2 TRAF1 TRIM22 USP18 XAF1 YEATS2 ZC3H12A

Column: 41598_2021_99838_MOESM2_ESM.xlsx-Table_S9-Unnamed_12
Caption: 1a under resting and C. albicans conditions (Fig. 1b–c), and 6722 DEGs (Suppl. Table **S1**)  Supplementary Information 2
Genes (6): CCL3L1 CCL4 CCL4L1 FOXQ1 FZD2 MAFB

Column: 41598_2021_99838_MOESM2_ESM.xlsx-Table_S9-Unnamed_13
Caption: 1a under resting and C. albicans conditions (Fig. 1b–c), and 6722 DEGs (Suppl. Table **S1**)  Supplementary Information 2
Genes (51): ARL5B ATF3 BCL2A1 CCL20 CCL3 CCL5 CLCF1 CSF1 CSF2 DUSP5 EHD1 ERRFI1 F3 FAM107B G0S2 GEM HES4 HIVEP1 IL1A IL1B IL1RN IL7R IRAK2 LRRC32 MALT1 MAP2K3 MAP3K8 MSC NFKBID NFKBIZ NINJ1 NPC1 PFKFB3 PHLDB1 PIM1 PIM3 PTGS2 RAB7B RGS1 RIPK2 SERPINB2 SLC7A5 SOD2 SPRED2 SRC STX11 TNF TNFAIP3 TNFAIP6 TNFRSF4 TRAF1

Column: 41598_2021_99838_MOESM2_ESM.xlsx-Table_S9-Unnamed_16; 41598_2021_99838_MOESM2_ESM.xlsx-Table_S9-Unnamed_19
Caption: 1a under resting and C. albicans conditions (Fig. 1b–c), and 6722 DEGs (Suppl. Table **S1**)  Supplementary Information 2
Genes (54): ARL5B ATF3 BCL2A1 CCL20 CCL3 CCL3L1 CCL4 CCL4L1 CCL5 CLCF1 CSF1 CSF2 DUSP5 EHD1 ERRFI1 F3 FAM107B G0S2 GEM HES4 HIVEP1 IL1A IL1B IL1RN IL7R IRAK2 LRRC32 MALT1 MAP2K3 MAP3K8 MSC NFKBID NFKBIZ NINJ1 NPC1 PFKFB3 PHLDB1 PIM1 PIM3 PTGS2 RAB7B RGS1 RIPK2 SERPINB2 SLC7A5 SOD2 SPRED2 SRC STX11 TNF TNFAIP3 TNFAIP6 TNFRSF4 TRAF1

Column: 41598_2021_99838_MOESM2_ESM.xlsx-Table_S13-Unnamed_1
Caption: 1a under resting and C. albicans conditions (Fig. 1b–c), and 6722 DEGs (Suppl. Table **S1**)  Supplementary Information 2
Genes (45): AGER ATF2 BIRC2 CD180 CD36 CHUK CNPY3 CREB1 DNM1 DNM3 DUSP7 EEA1 FOS IRAK2 IRAK3 IRF7 LGMN MAP3K1 MAP3K8 MAPK8 MAPKAPK3 MEF2A MEF2C MYD88 NFKBIA NKIRAS1 NOD1 PELI1 PELI2 PTPN11 PTPN4 RIPK1 RIPK2 RPS6KA3 SFTPD SOCS1 TAB2 TAB3 TBK1 TLR4 TLR6 TLR7 TLR8 UBE2D1 UBE2D3

Column: 41598_2021_99838_MOESM2_ESM.xlsx-Table_S13-Unnamed_3
Caption: 1a under resting and C. albicans conditions (Fig. 1b–c), and 6722 DEGs (Suppl. Table **S1**)  Supplementary Information 2
Genes (49): ADAR CAMK2A CD44 EIF2AK2 EIF4A2 GBP2 GBP3 GBP4 GBP5 GBP6 HERC5 ICAM1 IFI30 IFIT1 IFIT2 IFIT3 IFITM2 IFITM3 IFNG IRF2 JAK1 JAK2 KPNA5 MX1 MX2 NUP54 NUP58 OAS1 OAS2 OAS3 OASL PPM1B PTPN11 RANBP2 RIGI RSAD2 SOCS1 SOCS3 SP100 STAT1 STAT2 TPR TRIM22 TRIM25 TRIM34 TRIM5 USP18 VCAM1 XAF1

Column: 41598_2021_99838_MOESM2_ESM.xlsx-Table_S13-Unnamed_4
Caption: 1a under resting and C. albicans conditions (Fig. 1b–c), and 6722 DEGs (Suppl. Table **S1**)  Supplementary Information 2
Genes (31): AGER ATF2 BIRC2 BIRC3 CD14 CD36 DUSP3 DUSP4 EEA1 IRAK2 IRAK3 ITGB2 LY96 MAP3K1 MAP3K8 MEF2A NFKB1 NFKBIA PELI1 PTPN11 RIPK2 RPS6KA2 RPS6KA3 RPS6KA5 SOCS1 TAB2 TAB3 TANK TBK1 TLR1 TLR7

Column: 41598_2021_99838_MOESM2_ESM.xlsx-Table_S13-Unnamed_6
Caption: 1a under resting and C. albicans conditions (Fig. 1b–c), and 6722 DEGs (Suppl. Table **S1**)  Supplementary Information 2
Genes (69): ADAR BST2 CAMK2A CD44 CIITA EIF2AK2 EIF4A2 EIF4E3 GBP1 GBP2 GBP5 GBP7 HERC5 HLA-G ICAM1 IFI35 IFI6 IFIT1 IFIT2 IFIT3 IFITM1 IRF1 IRF2 IRF4 IRF7 IRF8 IRF9 ISG20 JAK1 JAK2 KPNA3 KPNB1 MAPK3 MT2A MX1 MX2 NUP160 NUP58 OAS1 OAS2 OAS3 OASL PIN1 PML PTPN1 RANBP2 RIGI RPS27A RSAD2 SAMHD1 SOCS1 SOCS3 SP100 STAT1 TPR TRIM14 TRIM21 TRIM22 TRIM25 TRIM26 TRIM45 TRIM46 TRIM5 TRIM8 UBE2E1 UBE2L6 USP18 VCAM1 XAF1

Column: 41598_2021_99838_MOESM2_ESM.xlsx-Table_S13-Unnamed_7
Caption: 1a under resting and C. albicans conditions (Fig. 1b–c), and 6722 DEGs (Suppl. Table **S1**)  Supplementary Information 2
Genes (47): AGER BIRC2 BIRC3 CD14 CD36 CHUK CNPY3 CREB1 CTSV DUSP3 DUSP7 EEA1 FOS IRAK2 IRAK3 IRF7 ITGB2 LGMN LY96 MAP3K1 MAP3K8 MAPK3 MAPK8 MEF2A MYD88 NFKB1 NFKBIA NKIRAS1 NOD1 PELI1 PELI2 RIPK1 RIPK2 RPS27A RPS6KA1 RPS6KA3 SFTPD SIGIRR SOCS1 TAB2 TAB3 TBK1 TICAM1 TLR4 TLR7 TLR8 UBE2D1

Column: 41598_2021_99838_MOESM2_ESM.xlsx-Table_S13-Unnamed_9
Caption: 1a under resting and C. albicans conditions (Fig. 1b–c), and 6722 DEGs (Suppl. Table **S1**)  Supplementary Information 2
Genes (58): CAMK2A CAMK2B EIF2AK2 GBP3 GBP4 GBP5 GBP6 GBP7 HLA-A HLA-B HLA-C HLA-DPB1 HLA-DQB2 HLA-DRB1 HLA-G ICAM1 IFI30 IFIT1 IFIT2 IFIT3 IFITM2 IFNB1 IFNG IRF4 IRF5 IRF8 ISG15 JAK1 JAK2 KPNA3 KPNA5 MX1 NDC1 NUP160 OAS1 OAS3 OASL PPM1B PRKCD PTAFR PTPN11 RIGI RSAD2 SOCS1 SP100 STAT2 TPR TRIM14 TRIM25 TRIM34 TRIM45 TRIM46 TRIM5 TYK2 UBC USP18 VCAM1 XAF1

Column: 41598_2021_99838_MOESM2_ESM.xlsx-Table_S13-Unnamed_10
Caption: 1a under resting and C. albicans conditions (Fig. 1b–c), and 6722 DEGs (Suppl. Table **S1**)  Supplementary Information 2
Genes (43): ATF2 BIRC2 BIRC3 BTRC CD14 CHUK CNPY3 DNM3 DUSP3 DUSP4 DUSP7 EEA1 IKBKG IRAK3 ITGB2 LGMN MAP3K1 MAP3K7 MAP3K8 MAPK8 NFKB1 NKIRAS2 NOD1 NOD2 PELI2 PELI3 PTPN11 PTPN4 RIPK2 RPS6KA1 RPS6KA3 S100A12 S100A8 S100A9 SOCS1 TAB2 TAB3 TANK TBK1 TLR1 TLR7 UBC UBE2V1

Column: 41598_2021_99838_MOESM2_ESM.xlsx-Table_S14-Unnamed_4
Caption: 1a under resting and C. albicans conditions (Fig. 1b–c), and 6722 DEGs (Suppl. Table **S1**)  Supplementary Information 2
Genes (755): ABAT ABCA1 ABCA7 ABCC1 ACP5 ACTG1 ADA ADAM10 ADAM17 ADAM19 ADAM9 ADAR ADARB1 ADORA2A ADRA2B ADTRP AICDA AIDA AIF1 AIM2 AKAP12 AKAP13 AKIRIN2 ALOX15 ALPK1 ANK3 ANKRD1 ANXA2 APOBEC3A APOBEC3C APOBEC3G APOE APPL1 AR ARRB1 ARRB2 ASAH1 ATF3 ATM AVPI1 AZI2 BAG4 BATF BATF2 BATF3 BCL2 BCL6 BIRC3 BMP2 BMP6 BNIP3 BPGM BST2 C1QA C1QC C3AR1 C5AR1 C5AR2 CA2 CAMK2B CAMK2G CARD16 CARD9 CASP1 CASP10 CASP3 CAT CBFA2T3 CCDC88B CCL1 CCL15 CCL18 CCL19 CCL2 CCL20 CCL22 CCL3 CCL3L1 CCL3L3 CCL4 CCL5 CCL7 CCL8 CCM2L CCR1 CCR2 CCR7 CD109 CD14 CD1D CD200 CD200R1 CD207 CD209 CD274 CD276 CD28 CD300A CD33 CD36 CD38 CD40 CD44 CD58 CD6 CD70 CD80 CD83 CD86 CD9 CD93 CD99L2 CDC42EP2 CDC42EP4 CDK1 CDK19 CDK6 CDKN1C CDKN2B CEBPA CEBPB CFLAR CHI3L1 CITED2 CKLF CLCF1 CLDN1 CLEC4D CLEC4E CLEC4G CLEC5A CLEC7A CLOCK CMKLR1 CNKSR3 CNOT7 CNR1 CORO1A CRKL CRLF2 CRTC3 CSF1 CSF1R CSF3 CST7 CTNNBIP1 CTSC CTSH CUL1 CX3CR1 CXADR CXCL1 CXCL10 CXCL11 CXCL16 CXCL2 CXCL3 CXCL5 CXCL9 CXCR2 CXCR4 CXXC5 CYLD CYP19A1 CYP1A1 CYP27B1 DACT1 DAPK1 DCSTAMP DDIT4 DDX3X DDX60 DHX58 DLG5 DLL1 DNAJA1 DOCK2 DOCK8 DTX3L DUSP1 DUSP10 DUSP3 DUSP4 DUSP5 DUSP6 DUSP7 DYRK3 DYSF EBI3 ECT2 EDARADD EDN1 EFNA4 EGR1 EGR3 EIF2AK2 EPAS1 EPHB2 ERCC2 EREG ERRFI1 ESR1 ETS1 EVI2B EVL EXOSC4 EZH2 F2RL1 FABP4 FAIM FAM111A FAM20C FANCD2 FARP2 FAS FASLG FCER1G FCGR1A FCGR2B FCN1 FES FFAR2 FFAR4 FGD2 FGL2 FGR FKBP1A FLI1 FLOT1 FLOT2 FLT1 FLT3 FMR1 FN1 FOS FOXO1 FOXP1 FPR1 FPR2 FUT7 FYN FZD4 FZD5 G6PD GAB3 GADD45A GADD45B GADD45G GAPDH GBP1 GBP3 GBP4 GBP5 GBP6 GBP7 GCH1 GCLC GCNT2 GDF15 GGT1 GLIPR2 GPR171 GPR183 GPRC5B GRIK2 GRN GSDMD GSN GSTP1 HAMP HAVCR2 HCK HDAC4 HERC5 HGF HIPK1 HIPK2 HLA-A HLA-C HLA-DMB HLA-DOA HLA-DPB1 HLA-DQB2 HLA-DRB1 HLA-F HLX HMGA2 HMGB1 HMGB2 HNMT HRH1 HSPA1A HSPA1B HTR2B HTRA1 ICAM1 ID2 IDO1 IFI16 IFI27 IFI44 IFI44L IFI6 IFIH1 IFIT1 IFIT2 IFIT3 IFIT5 IFITM1 IFITM2 IFITM3 IFNAR1 IFNAR2 IFNB1 IFNG IFNGR1 IFNLR1 IGF1 IGF1R IL10RB IL12B IL15 IL17RA IL18 IL18R1 IL18RAP IL1A IL1B IL1R1 IL1R2 IL1RAP IL1RN IL23A IL27 IL27RA IL2RA IL31RA IL4R IL6 IL6R IL6ST IL7 IL7R INHBA INPP5D IQGAP3 IRAK2 IRAK3 IRF1 IRF4 IRF5 IRF7 IRF8 IRF9 ISG15 ISG20 ITGA2 ITGA4 ITGA6 ITGAV ITGB2 ITK JAG1 JAK2 JAK3 JMJD8 JUN KAT2B KAT8 KIF26B KIT KITLG KLF13 KLF2 KLF4 KMO KMT2A KMT2C KMT2D KYNU LAG3 LDLR LFNG LGALS8 LGALS9 LGMN LILRA2 LILRA5 LILRB1 LILRB2 LILRB3 LILRB4 LIMS1 LPAR3 LPL LRP1 LRRC32 LTB LTF LYN LYST MAD2L2 MAFB MALT1 MAP2K3 MAP2K6 MAP3K1 MAP3K14 MAP3K2 MAP3K3 MAP3K4 MAP3K5 MAP3K8 MAP4K3 MAP4K4 MAPK13 MAPK14 MARCO MARVELD3 MBP MCOLN2 MDFIC MEF2C MEFV MGAT5 MGST2 MIA3 MIMS2 MITF MLKL MMP12 MMP14 MMP8 MMP9 MNDA MOV10 MPP1 MRC1 MT1G MT2A MTDH MTHFR MTUS1 MX1 MX2 MYADM MYB MYC MYL9 MYO18A NAMPT NAPEPLD NCF1 NCK1 NCK2 NCKAP1L NDFIP2 NDRG2 NEK6 NF1 NFAT5 NFATC2 NFE2 NFE2L2 NFKB1 NFKB2 NFKBIA NFKBID NFKBIZ NHERF1 NKIRAS1 NKX3-1 NLRC4 NLRC5 NLRP12 NLRP3 NLRX1 NMI NOD1 NOD2 NPC2 NPLOC4 NPM1 NQO2 NR1D1 NR1H3 NR4A3 NRG1 NRP1 NT5C3A NUB1 NUP85 NUPR1 OAS1 OAS2 OAS3 OASL OCSTAMP ODC1 OSCAR OSM OSMR OTUD4 P2RX4 P2RX7 P2RY6 PAG1 PAK1 PANX1 PARK7 PARP10 PARP14 PARP9 PDCD1 PDCD1LG2 PDCD4 PDE4B PDE4D PDE6G PDE8A PDGFA PDGFB PDGFC PDGFRA PDPK1 PECAM1 PELI1 PELI2 PHLPP1 PID1 PIK3CD PIK3CG PIM2 PINK1 PIR PLA2G2D PLA2G7 PLCB1 PLSCR1 PMAIP1 PML POLR3D PPARGC1B PPM1F PRDM1 PREX1 PRF1 PRKAR1A PRKCA PRKCE PRKCH PRKD2 PRKX PRLR PRMT6 PROK2 PRTN3 PSMB10 PSMB3 PSMB8 PSME2 PTAFR PTGER3 PTGER4 PTGS2 PTPN1 PTPN11 PTPN6 PTPRO PTX3 PURB PYCARD RAB12 RAB20 RAC2 RAP2A RAPGEF2 RARA RASGRP1 RASGRP4 RASSF2 RBCK1 RC3H1 RDX REL RELB RGCC RGS14 RHEBL1 RHOC RIGI RIPK2 RNASE6 RNF125 ROR1 RORA RPL13A RPS6KA4 RSAD2 RTP4 RUNX1 RUNX3 S100A12 S100A13 S100A4 S100A8 S100A9 S1PR2 SAMHD1 SASH3 SATB1 SCIMP SCIN SDC4 SECTM1 SEMA3A SEMA4A SEMA7A SERPINE1 SETD2 SGMS1 SH2D3C SH3PXD2A SHH SIGLEC15 SIGLEC16 SIN3A SIRPG SLAMF1 SLAMF8 SLC11A1 SLC11A2 SLC26A6 SLFN11 SMAD5 SMAD7 SNX10 SOCS1 SOCS3 SOCS5 SOX4 SP100 SPHK1 SPHK2 SPI1 SPN SPON2 SPRY1 SPRY2 SPTBN1 SQSTM1 SRC SRPK1 STAP1 STAP2 STAT1 STAT2 STMN1 STX4 STYX SUCNR1 SYK TANK TBK1 TBX21 TESC TET2 TFPI TFRC TGFA TGFBR1 TGFBR2 TGFBR3 TGM2 THBS1 TIAM1 TICAM1 TIFAB TIPE2 TLE1 TLR1 TLR4 TLR6 TLR7 TMEM64 TNF TNFAIP3 TNFRSF10B TNFRSF11A TNFRSF12A TNFRSF18 TNFRSF1A TNFRSF9 TNFSF10 TNFSF14 TNFSF15 TNFSF18 TNFSF8 TNFSF9 TNIK TNIP1 TNIP2 TNIP3 TNRC6B TRADD TRAF1 TRAF3IP2 TRAF5 TREM2 TRIB1 TRIM14 TRIM16 TRIM21 TRIM22 TRIM25 TRIM27 TRIM32 TRIM34 TRIM37 TRIM38 TRIM5 TRIM8 TSPAN32 TXK UBASH3B UBE2I UNC93B1 VAV1 VCAM1 VEGFA VIM VPS26B VRK2 VSIG4 WAS WDR35 WLS WNK1 YTHDC2 YY1 ZBTB1 ZBTB16 ZBTB20 ZC3H12A ZC3HAV1 ZEB1 ZEB2 ZFP36 ZFP36L1 ZFP36L2 ZMIZ1 ZMYND11 ZNF16 ZNF385A ZYX

Column: 41598_2021_99838_MOESM2_ESM.xlsx-Table_S14-Unnamed_7
Caption: 1a under resting and C. albicans conditions (Fig. 1b–c), and 6722 DEGs (Suppl. Table **S1**)  Supplementary Information 2
Genes (747): ABAT ABCA1 ABCA7 ABCC1 ACP5 ACTG1 ADA ADAM10 ADAM17 ADAM19 ADAM9 ADAR ADARB1 ADORA2A ADTRP AICDA AIDA AIF1 AIM2 AKAP12 AKAP13 AKIRIN2 ALOX15 ALPK1 ANK3 ANKRD1 ANXA2 APOBEC3A APOBEC3C APOBEC3G APOE APPL1 AR ARRB1 ARRB2 ASAH1 ATF3 ATM AVPI1 AZI2 BAG4 BATF BATF2 BATF3 BCL2 BCL6 BIRC3 BMP2 BMP6 BNIP3 BPGM BST2 C1QA C1QC C3AR1 C5AR1 C5AR2 CA2 CAMK2B CAMK2G CARD16 CARD9 CASP1 CASP10 CASP3 CAT CBFA2T3 CCDC88B CCL1 CCL19 CCL2 CCL20 CCL22 CCL5 CCL7 CCL8 CCM2L CCR1 CCR2 CCR7 CD109 CD14 CD1D CD200 CD200R1 CD207 CD209 CD274 CD276 CD28 CD300A CD33 CD36 CD38 CD40 CD44 CD58 CD6 CD70 CD80 CD83 CD86 CD9 CD93 CD99L2 CDC42EP2 CDC42EP4 CDK1 CDK19 CDK6 CDKN1C CDKN2B CEBPA CEBPB CFLAR CHI3L1 CITED2 CKLF CLCF1 CLDN1 CLEC4D CLEC4E CLEC4G CLEC5A CLEC7A CLOCK CMKLR1 CNKSR3 CNOT7 CNR1 CORO1A CRKL CRLF2 CRTC3 CSF1 CSF1R CSF3 CST7 CTNNBIP1 CTSC CTSH CUL1 CX3CR1 CXADR CXCL1 CXCL10 CXCL11 CXCL16 CXCL2 CXCL3 CXCL5 CXCL9 CXCR2 CXCR4 CXXC5 CYLD CYP19A1 CYP1A1 CYP27B1 DACT1 DAPK1 DCSTAMP DDIT4 DDX3X DDX60 DHX58 DLG5 DLL1 DNAJA1 DOCK2 DOCK8 DTX3L DUSP1 DUSP10 DUSP3 DUSP4 DUSP5 DUSP6 DUSP7 DYRK3 DYSF EBI3 ECT2 EDARADD EDN1 EFNA4 EGR1 EGR3 EIF2AK2 EPAS1 EPHB2 ERCC2 EREG ERRFI1 ESR1 ETS1 EVI2B EVL EXOSC4 EZH2 F2RL1 FABP4 FAIM FAM111A FAM20C FANCD2 FARP2 FAS FASLG FCER1G FCGR1A FCGR2B FCN1 FES FFAR2 FFAR4 FGD2 FGL2 FGR FKBP1A FLI1 FLOT1 FLOT2 FLT1 FLT3 FMR1 FN1 FOS FOXO1 FOXP1 FPR1 FPR2 FUT7 FYN FZD4 FZD5 G6PD GAB3 GADD45A GADD45B GADD45G GAPDH GBP1 GBP3 GBP4 GBP5 GBP6 GBP7 GCH1 GCLC GCNT2 GDF15 GGT1 GLIPR2 GPR171 GPR183 GPRC5B GRIK2 GRN GSDMD GSN GSTP1 HAMP HAVCR2 HCK HDAC4 HERC5 HGF HIPK1 HIPK2 HLA-A HLA-C HLA-DMB HLA-DOA HLA-DPB1 HLA-DQB2 HLA-DRB1 HLA-F HLX HMGA2 HMGB1 HMGB2 HNMT HRH1 HSPA1A HSPA1B HTR2B HTRA1 ICAM1 ID2 IDO1 IFI16 IFI27 IFI44 IFI44L IFI6 IFIH1 IFIT1 IFIT2 IFIT3 IFIT5 IFITM1 IFITM2 IFITM3 IFNAR1 IFNAR2 IFNB1 IFNG IFNGR1 IFNLR1 IGF1 IGF1R IL10RB IL12B IL15 IL17RA IL18 IL18R1 IL18RAP IL1A IL1B IL1R1 IL1R2 IL1RAP IL1RN IL23A IL27 IL27RA IL2RA IL31RA IL4R IL6 IL6R IL6ST IL7 IL7R INHBA INPP5D IQGAP3 IRAK2 IRAK3 IRF1 IRF4 IRF5 IRF7 IRF8 IRF9 ISG15 ISG20 ITGA2 ITGA4 ITGA6 ITGAV ITGB2 ITK JAG1 JAK2 JAK3 JMJD8 JUN KAT2B KAT8 KIF26B KIT KITLG KLF13 KLF2 KLF4 KMO KMT2A KMT2C KMT2D KYNU LAG3 LDLR LFNG LGALS8 LGALS9 LGMN LILRA2 LILRA5 LILRB1 LILRB2 LILRB3 LILRB4 LIMS1 LPAR3 LPL LRP1 LRRC32 LTB LTF LYN LYST MAD2L2 MAFB MALT1 MAP2K3 MAP2K6 MAP3K1 MAP3K14 MAP3K2 MAP3K3 MAP3K4 MAP3K5 MAP3K8 MAP4K3 MAP4K4 MAPK13 MAPK14 MARCO MARVELD3 MBP MCOLN2 MDFIC MEF2C MEFV MGAT5 MGST2 MIA3 MIMS2 MITF MLKL MMP12 MMP14 MMP8 MMP9 MNDA MOV10 MPP1 MRC1 MT1G MT2A MTDH MTHFR MTUS1 MX1 MX2 MYADM MYB MYC MYL9 MYO18A NAMPT NAPEPLD NCF1 NCK1 NCK2 NCKAP1L NDFIP2 NDRG2 NEK6 NF1 NFAT5 NFATC2 NFE2 NFE2L2 NFKB1 NFKB2 NFKBIA NFKBID NFKBIZ NHERF1 NKIRAS1 NKX3-1 NLRC4 NLRC5 NLRP12 NLRP3 NLRX1 NMI NOD1 NOD2 NPC2 NPLOC4 NPM1 NQO2 NR1D1 NR1H3 NR4A3 NRG1 NRP1 NT5C3A NUB1 NUP85 NUPR1 OAS1 OAS2 OAS3 OASL OCSTAMP ODC1 OSCAR OSM OSMR OTUD4 P2RX4 P2RX7 P2RY6 PAG1 PAK1 PANX1 PARK7 PARP10 PARP14 PARP9 PDCD1 PDCD1LG2 PDCD4 PDE4B PDE4D PDE6G PDE8A PDGFA PDGFB PDGFC PDGFRA PDPK1 PECAM1 PELI1 PELI2 PHLPP1 PID1 PIK3CD PIK3CG PIM2 PINK1 PIR PLA2G2D PLA2G7 PLCB1 PLSCR1 PMAIP1 PML POLR3D PPARGC1B PPM1F PRDM1 PREX1 PRF1 PRKAR1A PRKCA PRKCE PRKCH PRKD2 PRKX PRLR PRMT6 PROK2 PRTN3 PSMB10 PSMB8 PSME2 PTAFR PTGER3 PTGER4 PTGS2 PTPN1 PTPN11 PTPN6 PTPRO PTX3 PURB PYCARD RAB12 RAB20 RAC2 RAP2A RAPGEF2 RARA RASGRP1 RASGRP4 RASSF2 RBCK1 RC3H1 RDX REL RELB RGCC RGS14 RHEBL1 RHOC RIGI RIPK2 RNASE6 RNF125 ROR1 RORA RPL13A RPS6KA4 RSAD2 RTP4 RUNX1 RUNX3 S100A12 S100A13 S100A4 S100A8 S100A9 S1PR2 SAMHD1 SASH3 SATB1 SCIMP SCIN SDC4 SECTM1 SEMA3A SEMA4A SEMA7A SERPINE1 SETD2 SGMS1 SH2D3C SH3PXD2A SHH SIGLEC15 SIGLEC16 SIN3A SIRPG SLAMF1 SLAMF8 SLC11A1 SLC11A2 SLC26A6 SLFN11 SMAD5 SMAD7 SNX10 SOCS1 SOCS3 SOCS5 SOX4 SP100 SPHK1 SPHK2 SPI1 SPN SPON2 SPRY1 SPRY2 SPTBN1 SQSTM1 SRC SRPK1 STAP1 STAP2 STAT1 STAT2 STMN1 STX4 STYX SUCNR1 SYK TANK TBK1 TBX21 TESC TET2 TFPI TFRC TGFA TGFBR1 TGFBR2 TGFBR3 TGM2 THBS1 TIAM1 TICAM1 TIFAB TIPE2 TLE1 TLR1 TLR4 TLR6 TLR7 TMEM64 TNF TNFAIP3 TNFRSF10B TNFRSF11A TNFRSF12A TNFRSF18 TNFRSF1A TNFRSF9 TNFSF10 TNFSF14 TNFSF15 TNFSF18 TNFSF8 TNFSF9 TNIK TNIP1 TNIP2 TNIP3 TNRC6B TRADD TRAF1 TRAF3IP2 TRAF5 TREM2 TRIB1 TRIM14 TRIM16 TRIM21 TRIM22 TRIM25 TRIM27 TRIM32 TRIM34 TRIM37 TRIM38 TRIM5 TRIM8 TSPAN32 TXK UBASH3B UBE2I UNC93B1 VAV1 VCAM1 VEGFA VIM VPS26B VRK2 VSIG4 WAS WDR35 WLS WNK1 YTHDC2 YY1 ZBTB1 ZBTB16 ZBTB20 ZC3H12A ZC3HAV1 ZEB1 ZEB2 ZFP36 ZFP36L1 ZFP36L2 ZMIZ1 ZMYND11 ZNF16 ZNF385A ZYX

Column: 41598_2021_99838_MOESM2_ESM.xlsx-Table_S15-Unnamed_1
Caption: 1a under resting and C. albicans conditions (Fig. 1b–c), and 6722 DEGs (Suppl. Table **S1**)  Supplementary Information 2
Genes (72): APP BIRC2 BIRC3 BTK CASP8 CD14 CD36 CNPY3 CTSB CTSL CTSS CUL1 DUSP3 DUSP4 DUSP6 FOS HMGB1 HSP90B1 IRAK1 IRAK2 IRAK3 IRF3 IRF7 ITGB2 JUN LGMN LY86 LY96 MAP2K1 MAP2K3 MAP2K7 MAP3K1 MAP3K8 MAPK1 MAPK8 MAPKAPK2 MAPKAPK3 MEF2A MEF2C MYD88 NFKB1 NFKB2 NFKBIA PELI1 PPP2CA PPP2CB PTPN4 RELA RIPK2 RPS27A RPS6KA1 RPS6KA3 S100A12 S100A8 S100A9 SKP1 TAB2 TANK TBK1 TLR1 TLR10 TLR2 TLR4 TLR8 TNIP2 TRAF3 UBA52 UBB UBC UBE2D1 UBE2D3 UBE2N

Column: 41598_2021_99838_MOESM2_ESM.xlsx-Table_S15-Unnamed_3
Caption: 1a under resting and C. albicans conditions (Fig. 1b–c), and 6722 DEGs (Suppl. Table **S1**)  Supplementary Information 2
Genes (21): CD14 DUSP3 EIF2AK2 ICAM1 IFI30 IFIT1 IFIT2 IFIT3 IFNG IRF8 ISG15 MX1 OAS1 OAS3 OASL RIPK2 RPS6KA1 RSAD2 TLR1 TRIM25 USP18

Column: 41598_2021_99838_MOESM2_ESM.xlsx-Table_S15-Unnamed_4
Caption: 1a under resting and C. albicans conditions (Fig. 1b–c), and 6722 DEGs (Suppl. Table **S1**)  Supplementary Information 2
Genes (21): EIF2AK2 FOS GBP4 GBP5 IFIT1 IFIT3 IFNG IRAK2 IRF1 ISG15 ISG20 MAP3K8 MX1 NFKB1 NFKBIA OAS2 OAS3 RSAD2 TRIM22 USP18 XAF1

Column: 41598_2021_99838_MOESM2_ESM.xlsx-Table_S16-Supplementary_Table_S16_References_associating_inborn_errors_of_immunity_and_pathways_related_to_candidiasis
Caption: 1a under resting and C. albicans conditions (Fig. 1b–c), and 6722 DEGs (Suppl. Table **S1**)  Supplementary Information 2
Genes (33): ADA AICDA ATM BTK CARD9 CD40 CLEC7A CORO1A CYBA DOCK2 DOCK8 G6PD GATA2 IFNG IFNGR1 IKBKG IL12B IL17RA IL7R IRF8 ISG15 ITGB2 JAGN1 JAK1 JAK3 MAPK8 NCF1 NFKB1 NFKBIA PIK3CD PRF1 STAT1 TRAF3IP2

Column: 41598_2021_99838_MOESM2_ESM.xlsx-Table_S16-Unnamed_4
Caption: 1a under resting and C. albicans conditions (Fig. 1b–c), and 6722 DEGs (Suppl. Table **S1**)  Supplementary Information 2
Genes (62): AIRE AK2 BCL10 CD247 CD3D CD3E CD3G CD40LG CHD7 CIITA CYBB CYBC1 DCLRE1B DCLRE1C DKC1 ELANE EPG5 FOXN1 HAX1 IFNGR2 IL12RB1 IL12RB2 IL17F IL17RC IL23R IL2RG INO80 LCK LIG4 LRBA MAGT1 MPO MSH6 MST1 NCF2 NCF4 NHEJ1 ORAI1 PMS2 PNP PRKDC PTPRC RAG1 RAG2 RFX5 RORC SLC37A4 SPPL2A STAT3 STIM1 STK4 TBX1 TERT TINF2 TRA TYK2 UNC119 UNG WDR1 ZAP70 ZBTB24 ZNF341
